Paper: PMC12434708
Source: Rummagene, which extracts columns of genes from supplementary tables. Genes are given as human symbols even where the study used another organism, and not in the table's order.

Column: ALZ-21-e70681-s001.xlsx-Table_S2-Unnamed_7
Genes (9): CR1, MS4A6A, IGFBP3, ULK4, GRN, MCTP2, SLC7A1, ULK2, CDK14

Column: ALZ-21-e70681-s001.xlsx-Table_S4-Unnamed_8
Genes (7): RTN4, SORBS2, GATA3, ADAMTS3, SUFU, ULK2, JPH2

Column: ALZ-21-e70681-s001.xlsx-Table_S6-Unnamed_2; ALZ-21-e70681-s001.xlsx-Table_S6-Unnamed_3
Genes (8): RTN4, ULK2, SUFU, ADAMTS3, ACTR1A, SORBS2, HIF1AN, JPH2
